Gene lists read by software from the paper's tables and supplementary files (Rummagene). Names were converted to human gene symbols, whatever the organism studied; row order is not kept.

Genes (51): APP, MYL12B, NTHL1, AIG1, UBC, CIRBP, PRSS23, PTMA, EEF2, CYB5A, VAMP2, NUDT9, SBDS, PON2, THRAP3, HIBCH, MMAB, EIF4A2, POLE4, FDPS, EID1, TMEM205, RARS2, CYP2J2, MAGED2, WIPI1, SELENOP, EPHX1, IFITM3, CNN3, MPHOSPH8, GSN, DUS2, EIF4B, TCEAL9, SEC62, CYB5R3, ATP12A, PUS3, ACAT2, RAB13, SLC41A3, TERF2IP, MGST1, CCND1, POLR2C, NME3, MSLN, TMEM98, PRDX6, SOX2
Column: 41392_2023_1511_MOESM2_ESM.xlsx-E6b_Regulatory_unit_top_genes-Unnamed_243
Caption: to various clusters using well-established sets of marker genes (Fig. 3c and Supplementary Data **1**)  Supplementary Data 1

Genes (50): CPE, TAGLN, BEX1, DNER, ZNF883, KIFBP, ILK, TPM1, PCSK1N, CASQ2, SPOCK3, SCG5, DUSP26, STMN3, ESYT3, PLN, CADM2, CALD1, SPTB, MAOB, CAVIN3, SHISAL1, SERPINI1, GRP, CNN1, SYT1, TRIM9, MYH11, NRXN1, PKD2L2, IGFBP5, HOXB4, SV2B, TMEM176A, ADCYAP1, CHGB, PPP1R14A, ASCL1, ACTA2, RERGL, SCG3, SCG2, ELAVL4, SCGN, HOXB5, CACNA1A, SOD3, TPM2, MYL9, IGSF8
Column: 41392_2023_1511_MOESM2_ESM.xlsx-E6b_Regulatory_unit_top_genes-Unnamed_244
Caption: to various clusters using well-established sets of marker genes (Fig. 3c and Supplementary Data **1**)  Supplementary Data 1

Genes (40): GCSAML, ZNF737, CLEC4F, IQCH, CWF19L2, BPIFB2, TRIM73, ZNF680, CXCL1, DMTF1, SAMD3, CDC23, SLC43A1, ZNF681, ZNF676, FAT4, BTD, KANK3, F8, CD96, CAPN7, TRMT11, CA10, HEMK2, ZNF479, INSR, MT1F, ZNF431, UPK1B, ITGA4, ACTRT3, LMO3, VPS13C, DDX39B, KLRC1, ASMTL, NCBP3, PTPN4, C1GALT1, SCML4
Column: 41392_2023_1511_MOESM2_ESM.xlsx-E6b_Regulatory_unit_top_genes-Unnamed_245
Caption: to various clusters using well-established sets of marker genes (Fig. 3c and Supplementary Data **1**)  Supplementary Data 1

Genes (49): TMEM47, XG, MDGA1, TAGLN, NEXN, CNN1, PHC1, PDLIM3, ACTN1, ITGA8, PRUNE2, TCEAL4, CRIM1, ILK, CCN1, ARHGAP6, HMCN1, ARSJ, GEM, FIBIN, DIXDC1, ALKAL1, ELN, MAP3K7CL, PRTFDC1, ITGBL1, PPP1R14A, TCEAL1, PDE5A, CPE, TPM2, PDLIM7, CALD1, CRYAB, DES, PPP2R2B, SYNPO2, FEZ1, CCN2, OGN, CCN5, RAB23, AKAP12, GNPDA2, POLR3B, FILIP1L, MYH10, PPP1R17, TNFRSF11B
Column: 41392_2023_1511_MOESM2_ESM.xlsx-E6b_Regulatory_unit_top_genes-Unnamed_246
Caption: to various clusters using well-established sets of marker genes (Fig. 3c and Supplementary Data **1**)  Supplementary Data 1

Genes (50): GSTP1, PSMB5, PRDX1, CD9, NDUFC2, KRT18, ENO1, ATP5F1B, PSMA7, PSMA4, CSNK2B, PSME1, CDC123, UBC, SSBP1, POLR2G, HMGB1, NOP16, EIF4A1, RAN, DNAJC8, MAGOH, PSMA3, ANXA2, PSMB3, CYC1, TRMT10C, UFD1, SDHB, PSMC1, MGST2, SON, AIMP1, CSRP2, ETFB, PSMB6, PRMT1, NDUFS3, TPI1, NUCLEOLIN, ITM2B, ATP5F1C, MYL12B, C1QBP, NDUFA12, RBM8A, PSMB1, CDK11A, ADRM1, U2AF1
Column: 41392_2023_1511_MOESM2_ESM.xlsx-E6b_Regulatory_unit_top_genes-Unnamed_247
Caption: to various clusters using well-established sets of marker genes (Fig. 3c and Supplementary Data **1**)  Supplementary Data 1

Genes (38): IGFBP5, SH3TC1, PLA2G6, GIMAP8, CKAP2L, ZNF559, CRISPLD2, PF4V1, GINS1, DPP4, TRAM2, IRAG2, ZNF419, FAM241A, CNRIP1, ZNF721, NR5A2, POLR1F, AADAC, HPR, SCML4, HBG2, PRICKLE1, AMN1, SCLT1, R3HCC1L, ADAMTS9, NUFIP1, CDCA7, C2orf76, HBG1, DENND5A, EIF5A2, CCDC80, SHH, MT3, POU3F1, SEPSECS
Column: 41392_2023_1511_MOESM2_ESM.xlsx-E6b_Regulatory_unit_top_genes-Unnamed_248
Caption: to various clusters using well-established sets of marker genes (Fig. 3c and Supplementary Data **1**)  Supplementary Data 1

Genes (51): HSPA2, C1R, RNF144A, MAMDC2, AEBP1, C1S, CDCA7, BCAM, FLRT3, CDO1, C7, CCN5, EFEMP1, MXRA8, CTSF, LTBP1, PDPN, SPOCK3, LUM, PAMR1, FKBP7, PFKM, F10, TAGLN, DKK3, PRELP, CFH, SYNPO2, EMILIN1, BICC1, MGP, FBLN5, COL16A1, IL1R2, CRYAB, SERPINF1, ADH1B, TK1, GAS6, TSC22D1, GPC3, POSTN, NTF4, AGER, DLK2, OSR1, MFAP4, SGCE, OGN, PPP1R14A, VSNL1
Column: 41392_2023_1511_MOESM2_ESM.xlsx-E6b_Regulatory_unit_top_genes-Unnamed_249
Caption: to various clusters using well-established sets of marker genes (Fig. 3c and Supplementary Data **1**)  Supplementary Data 1

Genes (42): PLN, ATP1A2, CEND1, HIGD1B, KBTBD6, GUCY1A1, RERGL, ECM2, COXFA4L2, NTRK2, NDN, EDNRA, COL18A1, ANKFN1, MFGE8, HPS6, CASQ2, METTL13, GUCY1B1, SGIP1, IQSEC3, PRKG1, RASL11A, CNGA1, SLC38A11, LHFPL6, LRRC4B, APOD, FGFBP2, CALD1, EBF2, ITGA7, C1QTNF1, NMNAT2, PLAC9, RGS5, HOXA4, PTP4A3, TRIM55, COX4I2, KCNE4, PTGIR
Column: 41392_2023_1511_MOESM2_ESM.xlsx-E6b_Regulatory_unit_top_genes-Unnamed_250
Caption: to various clusters using well-established sets of marker genes (Fig. 3c and Supplementary Data **1**)  Supplementary Data 1

Genes (51): C1orf54, CD320, IFITM3, RASIP1, BCL6B, HYAL2, THSD1, ICAM2, ENPP2, TCN2, CTNNAL1, SOX18, HEG1, ESAM, ACKR1, PRCP, CNTNAP3B, TSPAN7, IFITM1, PLA1A, NALF1, MMRN2, IGFBP7, EGFL7, TMEM88, RAMP2, SPHK1, CSRP2, ADAMTS9, PLVAP, SH2D3C, HSPA12B, TUBB6, TINAGL1, JAM2, ST6GALNAC3, ADAMTS1, ECSCR, SLC3A2, CLDN5, SPARCL1, IFITM2, CRIP2, MEOX1, NOS3, LMNA, FKBP1A, SNCG, ITM2A, CFI, RBP5
Column: 41392_2023_1511_MOESM2_ESM.xlsx-E6b_Regulatory_unit_top_genes-Unnamed_251
Caption: to various clusters using well-established sets of marker genes (Fig. 3c and Supplementary Data **1**)  Supplementary Data 1

Genes (47): SIK2, TJAP1, TMEM160, B3GNT7, SAMD9, PSCA, CYP1B1, KDM6A, ST8SIA4, SEC16B, DUOX2, BPIFA2, IBTK, SLC25A44, CRYBB2, MUC4, MUC1, LIPH, DUOXA2, GAN, CDC42BPA, SYTL2, TM4SF1, AQP4, CEACAM5, ZDHHC18, MUC5AC, CYP2A6, IGFBP3, FA2H, ABHD2, AMPD1, SPOCK2, CDK3, CCK, MYRF, ATP2A3, RDH10, SLC7A11, TTC31, ABLIM1, RNF115, MACC1, GALNT5, PELI2, SUCLA2, ADGRG7
Column: 41392_2023_1511_MOESM2_ESM.xlsx-E6b_Regulatory_unit_top_genes-Unnamed_252
Caption: to various clusters using well-established sets of marker genes (Fig. 3c and Supplementary Data **1**)  Supplementary Data 1

Genes (39): SERPINB10, MFAP5, CYP11A1, WDR43, ZNF287, INPP5J, MEAK7, TMEM268, HLA-A, GSN, HSD17B4, LSAMP, ACSF2, STXBP5, FKBP6, CLN5, EPHX1, FGF9, TM7SF2, D2HGDH, SPIRE2, FRG1, SLC38A5, ATL1, INO80C, ERVW-1, DDX50, BCAT2, METTL2B, PCDHB16, CYP2A13, VIPAS39, PRMT5, PRPF38A, ZNF256, SLA2, RNLS, ENOX1, ZNF117
Column: 41392_2023_1511_MOESM2_ESM.xlsx-E6b_Regulatory_unit_top_genes-Unnamed_253
Caption: to various clusters using well-established sets of marker genes (Fig. 3c and Supplementary Data **1**)  Supplementary Data 1

Genes (49): GJB4, ODC1, FAM110C, LONRF1, DUSP7, AQP6, C6orf141, ITGB4, KLHL22, TINAGL1, G0S2, TBCD, ZC3H14, TNS4, CDH11, IL34, TNFRSF12A, PI3, UCK2, SPHK1, COL17A1, CLMB, S100A2, LAMC2, STMN3, FSCN1, CCNE1, CDKL3, FANCB, ANXA3, LAMB3, GALNT18, SERPINB5, TOM1, SLC7A5, RELL1, TMEM210, HBEGF, FST, LAMA3, MDFI, CAPN7, GJB2, SREK1IP1, FERMT1, CITED4, SERPINE1, ITGA3, DVL1
Column: 41392_2023_1511_MOESM2_ESM.xlsx-E6b_Regulatory_unit_top_genes-Unnamed_254
Caption: to various clusters using well-established sets of marker genes (Fig. 3c and Supplementary Data **1**)  Supplementary Data 1

Genes (44): EGFL6, CD96, C2CD4D, PSAT1, FLRT3, CXCL17, NEUROD2, PRB3, GPR85, PRR4, LTF, DIRAS1, TMEM267, DYRK3, HOXB3, LYZ, ITPRIPL1, SMPDL3B, RAVER2, AMY2B, FBXO6, HTRA1, SAMD13, LOXL3, FRZB, WNT10A, GRID1, GAL3ST4, PRB4, APIP, PDE10A, ACSL6, SLC12A2, ETV5, TAC3, C2CD3, SEMA5A, PRH2, PHYHIP, SIRT3, JAM3, MPI, LPO, HSPA1L
Column: 41392_2023_1511_MOESM2_ESM.xlsx-E6b_Regulatory_unit_top_genes-Unnamed_255
Caption: to various clusters using well-established sets of marker genes (Fig. 3c and Supplementary Data **1**)  Supplementary Data 1

Genes (48): PFN2, CCDC80, ARFGEF3, PTPRF, TBCEL, MTURN, EPB41L4B, CIPC, CYB561, BBS5, BCL2L2, PXN, MFSD6, KIF3B, RRAD, GTF2I, ENPP4, MSI2, POMT2, ZNF664, ADH7, ENAH, ALDH1L1, LRP11, CLIC6, MAPK8IP1, BASP1, IFT54, RBM38, ATP2A2, TMT1A, ATP2B4, UBE2H, CEP104, PALLD, PRKAR1A, KIAA0232, MDM2, EZR, PROM1, MTMR12, ZKSCAN1, SPTBN1, ABHD2, ANKRD28, HIPK1, AFDN, TPRG1L
Column: 41392_2023_1511_MOESM2_ESM.xlsx-E6b_Regulatory_unit_top_genes-Unnamed_256
Caption: to various clusters using well-established sets of marker genes (Fig. 3c and Supplementary Data **1**)  Supplementary Data 1

Genes (49): COL6A2, ITGBL1, COL8A1, LAMC3, LGALS4, GLI1, PI16, DONSON, THBS2, MFAP5, PLPP3, SLC6A15, IGFBP6, DKK3, GUCY1A1, ZNF503, PDGFRB, MAMDC2, SFRP2, SSC5D, MGP, CD99L2, PMP22, COL6A1, PRELP, C1R, C1S, FBLN1, DPT, COL1A2, PHLDB1, MFAP4, COL18A1, FAXC, EDNRA, DCN, BMP4, SCN7A, FEZ1, COL6A3, CD248, CYBRD1, F10, COL14A1, SDK2, MOXD1, NR2F1, CPEB1, FBLN2
Column: 41392_2023_1511_MOESM2_ESM.xlsx-E6b_Regulatory_unit_top_genes-Unnamed_257
Caption: to various clusters using well-established sets of marker genes (Fig. 3c and Supplementary Data **1**)  Supplementary Data 1

Genes (37): USP36, BDKRB2, ANXA4, PSCA, ZNF605, H2BC21, TRIM44, UQCC5, BACE2, CYP2B6, CYP2A6, EFS, MESP2, GFOD1, GGT7, CX3CL1, TCIM, CYTH3, ANPEP, SORD, SIRAL2, ZHX2, RAB11FIP3, ADAT2, H3-5, RARRES1, ZNHIT6, TPO, BTAF1, FUT2, SHFL, STEAP4, AHI1, FOLR2, SLCO2A1, SUSD3, LMO4
Column: 41392_2023_1511_MOESM2_ESM.xlsx-E6b_Regulatory_unit_top_genes-Unnamed_258
Caption: to various clusters using well-established sets of marker genes (Fig. 3c and Supplementary Data **1**)  Supplementary Data 1

Genes (47): CCNB1IP1, SLC2A4RG, POLR1D, SLC25A51, RACK1, ABHD14B, EEF1B2, LIX1L, COX4I1, PES1, EEF1A1, ATP5MC3, HDHD5, CHCHD10, PHB2, FAT2, SLC25A6, OXA1L, GAPDH, EIF3F, EIF3L, COX5A, NOP53, NDUFV1, TOMM40, PPIA, SLC25A3, RIDA, FBL, NACA, ABTB3, ATP5F1D, RBM3, SFXN4, CYC1, NT5C, EEF2, UQCRB, HNRNPA1, BTF3, ATP5F1B, MT3, ENO1, XKR9, UQCRH, TMEM132A, EIF3K
Column: 41392_2023_1511_MOESM2_ESM.xlsx-E6b_Regulatory_unit_top_genes-Unnamed_259
Caption: to various clusters using well-established sets of marker genes (Fig. 3c and Supplementary Data **1**)  Supplementary Data 1

Genes (31): HAUS5, SLC25A16, GPR18, YOD1, CYB5R2, SCD5, NUBPL, MIX23, KLKB1, FOLR2, CEL, ITGAM, C2CD3, HDAC10, STAR, SEPHS1, SPATA7, TFCP2, FGD3, BBS4, SDC3, TSTD3P, DHDH, NUPR2, ZNF230, GDA, PRRT1, TCTN2, ZDHHC11B, PLPPR3, OMG
Column: 41392_2023_1511_MOESM2_ESM.xlsx-E6b_Regulatory_unit_top_genes-Unnamed_260
Caption: to various clusters using well-established sets of marker genes (Fig. 3c and Supplementary Data **1**)  Supplementary Data 1

Genes (49): ATP7B, ALOX15, ASRGL1, MMP14, MFSD2A, AJAP1, ZFHX4, EPAS1, CA12, SHISA2, CSRP2, PTPRG, GK5, KCNJ15, MST1, PTPN13, CARD19, ATP2B4, PTGFRN, RCBTB1, ARHGAP24, FMO3, MPV17L, RAB15, FERMT2, OGFRL1, PLXNA2, ABCC4, PRDX1, HSD11B2, AGL, SLC6A6, OTX1, LSAMP, GPT2, LOXL1, FGFR3, ARL4D, CEP85L, LAMA5, TFCP2L1, SIX3, MATN2, PAX7, PTN, EHBP1, MAN1C1, PCP4L1, SOX15
Column: 41392_2023_1511_MOESM2_ESM.xlsx-E6b_Regulatory_unit_top_genes-Unnamed_261
Caption: to various clusters using well-established sets of marker genes (Fig. 3c and Supplementary Data **1**)  Supplementary Data 1

Genes (47): ARL4D, IL33, ALDH3A2, NR2F2, EPAS1, PBX1, ECE1, BMERB1, TNS1, ADAM28, NFIB, PRSS23, SMARCC2, CSAD, ANKRD12, FAM107A, PLEKHA1, EHF, VAMP2, CHD3, ZFP36L1, ARSG, MUC5B, FAM133B, FERMT2, DDIT4, SORL1, CHD6, ZNF429, CASK, MRTFB, HOOK2, NFIC, CHL1, PTPRG, TFCP2L1, KLF5, KMT2E, TSHZ2, LTBP4, STEAP2, ARHGAP24, RDX, PNISR, RIC3, CNOT4, ZBTB16
Column: 41392_2023_1511_MOESM2_ESM.xlsx-E6b_Regulatory_unit_top_genes-Unnamed_262
Caption: to various clusters using well-established sets of marker genes (Fig. 3c and Supplementary Data **1**)  Supplementary Data 1

Genes (38): INPP5J, BTN3A2, ACY3, BICD2, TPPP, SLC66A1, WDR72, GOLIM4, TBX1, SETDB1, IL34, TADA1, MEGF8, P2RY11, SIGLEC9, VEGFB, ZNF227, NRL, GATA6, PIK3CD, ZNF829, TCAF1, PLCXD3, STMN3, SLC2A4RG, SMAD6, CALCRL, TMEM100, AJAP1, ZGLP1, PNPLA3, KLHL42, SHE, SPATC1, PTPRB, FGD3, CREB3L4, TFPI
Column: 41392_2023_1511_MOESM2_ESM.xlsx-E6b_Regulatory_unit_top_genes-Unnamed_263
Caption: to various clusters using well-established sets of marker genes (Fig. 3c and Supplementary Data **1**)  Supplementary Data 1

Genes (43): DPF3, GPHRB, SP140, CYTIP, TNFRSF13B, BANK1, HSPBAP1, HSP90B1, PNOC, LIMD2, RASGRP3, GPR82, TMEM156, SLC25A53, CCDC50, PTPRCAP, CORO1A, CCR6, FCMR, PAX5, ZBTB32, ANXA6, SHISAL2A, SELL, P2RX5, ANKRD44, KLHL17, PRKCB, CACNA2D1, CD19, MS4A1, POU2F2, P2RY14, FCRL4, CD27, PROSER2, CD79B, POLG2, ACAP1, NFKBID, FCRL5, CD22, CD69
Column: 41392_2023_1511_MOESM2_ESM.xlsx-E6b_Regulatory_unit_top_genes-Unnamed_264
Caption: to various clusters using well-established sets of marker genes (Fig. 3c and Supplementary Data **1**)  Supplementary Data 1

Genes (44): PEX5L, GRP, HOXB5, FAIM2, KCNK3, SV2A, NR0B1, SPOCK1, UNC80, TCERG1L, DISC1, SYT1, PHGR1, ANK2, KCNJ6, SUCNR1, FMN2, ASCL1, FBXL16, RTN4RL2, SCN3A, MAOB, RIMBP2, NRXN1, INSM1, SPTB, NALF1, CPLX2, CACNA1A, ESPL1, PROX1, TCEAL7, LY6H, POLR3G, JAKMIP1, AP3B2, IGFBP5, FOXA2, BEX1, SLC35E2B, CRMP1, NPTX1, PCSK1N, VGF
Column: 41392_2023_1511_MOESM2_ESM.xlsx-E6b_Regulatory_unit_top_genes-Unnamed_265
Caption: to various clusters using well-established sets of marker genes (Fig. 3c and Supplementary Data **1**)  Supplementary Data 1

Genes (42): ZNF430, SERAC1, LGALS7B, NFIL3, HAS3, NCOA7, CXCL1, SCLT1, PDZK1IP1, MNMIP1, PTPRH, TRIM31, BCL3, ALKBH6, PDP1, MAFF, SLC10A5, LRG1, ZC3H12A, CEBPD, VCPKMT, SLC35E2B, FAM229A, IRF1, TMEM17, ELF4, AFG2B, TNFAIP3, PHLDB3, BIRC3, MAP2K3, TNFRSF10A, C21orf91, RNF19A, SLC6A14, IRAK3, NFKBIZ, NFKBIA, SLC39A10, INIP, CXCL8, CSF3
Column: 41392_2023_1511_MOESM2_ESM.xlsx-E6b_Regulatory_unit_top_genes-Unnamed_266
Caption: to various clusters using well-established sets of marker genes (Fig. 3c and Supplementary Data **1**)  Supplementary Data 1

Genes (48): KISS1, PDGFD, LMO3, FIGN, RASSF6, EFEMP1, GMNC, PAX9, SPOCK3, MCCC1, MGST1, HSPA2, FLRT3, GRAMD2B, SELENOP, SLITRK6, CYP4B1, CGNL1, GSTT1, FMO2, SMIM24, TP63, H3-3B, NPM1, GABRB2, SERPINF1, DLK2, CYB5A, PTTG1, HCFC2, NKX2-1, LDHB, PLK1, AIG1, ATP7A, KPNA2, RACGAP1, ATP10D, SMC2, FXYD2, FOXI1, AMN1, ARHGEF10, SULT2B1, CKS2, SEMA5A, HOOK1, HMGB3
Column: 41392_2023_1511_MOESM2_ESM.xlsx-E6b_Regulatory_unit_top_genes-Unnamed_267
Caption: to various clusters using well-established sets of marker genes (Fig. 3c and Supplementary Data **1**)  Supplementary Data 1

Genes (51): ADH1B, PLAC9, A2M, PCOLCE, CTSK, CHN1, CFH, C1QTNF7, MFAP4, BMP4, MMP2, AEBP1, WIPF3, FBLN2, COL8A1, DCN, C1S, TCF21, IGFBP5, SRPX, COL6A2, PTGDS, SP5, ALKAL1, TMEM47, LUM, SCN7A, COL6A1, COL6A3, DPT, HTRA3, DKK3, NEGR1, MXRA8, FGF7, ABI3BP, DLC1, FBLN5, LBH, MYH10, C1R, PDGFRA, OSR2, MGP, NDNF, FBLN1, CLEC11A, GPC3, SCARA5, OLFML3, PODN
Column: 41392_2023_1511_MOESM2_ESM.xlsx-E6b_Regulatory_unit_top_genes-Unnamed_268
Caption: to various clusters using well-established sets of marker genes (Fig. 3c and Supplementary Data **1**)  Supplementary Data 1

Genes (45): SAA1, TNF, CXCL3, IRS2, ZNF621, EDEM1, STARD5, PTGER4, CXCL8, ELOVL5, UGCG, PTGS2, IER3, IL1A, NFKB2, NR4A1, HSF4, LDLR, PPP1R21, SDE2, SIK1, PGM3, PELI1, CD83, PYGB, MCPH1, RIMKLA, NFKBIZ, ICAM1, NFKBIA, TNFAIP3, ZBTB17, OTUD7B, UTP14A, HDAC9, IL1B, EHD1, CPEB3, BIRC3, PPP1R15A, CXCL2, SLC46A1, DPYD, USF1, SEMA3C
Column: 41392_2023_1511_MOESM2_ESM.xlsx-E6b_Regulatory_unit_top_genes-Unnamed_269
Caption: to various clusters using well-established sets of marker genes (Fig. 3c and Supplementary Data **1**)  Supplementary Data 1

Genes (50): FOSB, GNA15, SAMD9, TMBIM1, NTHL1, CCNG2, A2ML1, PMAIP1, EMP1, IL1RN, SMIM5, KRT6A, CDKN2B, ST3GAL4, SPRR3, SCEL, IER5L, TINCR, PRSS22, MXD1, TMPRSS11E, SPINT1, TP53INP2, ERO1A, TICAM1, KRT80, SLCO4A1, MAP1LC3A, DUSP10, CEACAM1, VWA1, PAX9, ANKRD36C, PRSS27, CDKN2A, RHCG, DUSP5, CST6, TMPRSS2, NCCRP1, PITX1, NIBAN2, TM4SF1, SPNS2, TRNP1, RNF223, PLIN3, TMPRSS11D, HSPB8, CYSRT1
Column: 41392_2023_1511_MOESM2_ESM.xlsx-E6b_Regulatory_unit_top_genes-Unnamed_270
Caption: to various clusters using well-established sets of marker genes (Fig. 3c and Supplementary Data **1**)  Supplementary Data 1

Genes (48): CD55, RND3, TNFAIP3, NEU1, MUC21, CYSRT1, DNAJB1, ATF3, KRT13, SERPINH1, FKBP4, IER3, UBC, SERTAD1, CCNL1, NR4A1, MAFF, PTGS2, UBB, LATS2, IL6R, AVPI1, KLF4, HSPA1L, EMP1, SCEL, GADD45A, CXCL8, DUSP5, MAL, SPSB3, TNFSF14, IL1B, CSRNP1, ERRFI1, GPRC5A, NCOA7, CITED2, HCAR3, ECM1, SIK1, SPRR3, TCIM, RNF39, NFKB2, ADM, PRSS22, IRS2
Column: 41392_2023_1511_MOESM2_ESM.xlsx-E6b_Regulatory_unit_top_genes-Unnamed_271
Caption: to various clusters using well-established sets of marker genes (Fig. 3c and Supplementary Data **1**)  Supplementary Data 1

Genes (49): CX3CL1, DCUN1D3, ADAMTS4, ERO1A, BATF2, CEACAM1, NOS2, TNFAIP3, MARCKS, ZFP36, PRSS22, ICAM1, TNFAIP2, IRF1, NFKBIA, EGLN3, TNIP3, HACE1, KL, FN1, IL1B, IFIT2, SCN11A, PNRC1, SAA1, CCL4, EGR3, NFKBIE, GBP1, PLEK, CXCL10, GBP4, VCAM1, HLA-DOB, IFNGR2, DRAM1, NCOA7, NFKB2, JUNB, NFKB1, SOD2, IL1A, BCL6B, CSF1, CCL3L1, SLC2A6, RNF19B, NCF1, IL27
Column: 41392_2023_1511_MOESM2_ESM.xlsx-E6b_Regulatory_unit_top_genes-Unnamed_272
Caption: to various clusters using well-established sets of marker genes (Fig. 3c and Supplementary Data **1**)  Supplementary Data 1

Genes (41): CLYBL, PKNOX1, ZNF236, SETMAR, KCTD21, HHAT, RND2, CYP4Z1, SDHAF4, FBXO44, NSG1, C14orf39, CCDC80, MISO1, POU5F1, FKBP9, XKRX, TMCO6, NR0B1, ZNF134, FAABTP, RAC3, DCLRE1A, SSUH2, DND1, ASMTL, SEC23IP, DUSP28, BIK, PLEKHA3, CYB561A3, BTNL9, TCEA2, SCRN3, LRP8, CRLF1, ATL1, TMEM185B, CD200R1, GXYLT2, POU5F1B
Column: 41392_2023_1511_MOESM2_ESM.xlsx-E6b_Regulatory_unit_top_genes-Unnamed_273
Caption: to various clusters using well-established sets of marker genes (Fig. 3c and Supplementary Data **1**)  Supplementary Data 1

Genes (51): NDUFA6, SLC25A39, GUK1, OST4, UQCRQ, PSMB6, PTS, SEC61G, GNG5, ATP6V1G1, NDUFV2, MFSD2B, PNKD, S100A13, STMP1, LGALS3, TXNDC17, DBI, KRT10, SERF2, BOLA3, ANAPC11, COX6A1, COXFA4, SRA1, UQCR10, NDUFB2, TIMM8B, GTF3C6, ATP5PF, SMDT1, TMA7, SLIRP, SEC61B, TMEM134, LSM3, COX8A, RBIS, ALDH1A3, OCIAD2, AURKAIP1, COX16, MTIF3, COX7A2, CCDC25, PPDPF, APRT, LAMTOR5, VAMP8, RFLNB, COPS9
Column: 41392_2023_1511_MOESM2_ESM.xlsx-E6b_Regulatory_unit_top_genes-Unnamed_274
Caption: to various clusters using well-established sets of marker genes (Fig. 3c and Supplementary Data **1**)  Supplementary Data 1

Genes (47): MUC13, ZNF625, STAT1, ACSL3, BCAP29, B4GALT6, IDO1, APOL1, CFB, SULT1A3, TNFAIP2, ZNF827, FICD, CP, DNAJC10, ARHGAP26, AHCYL2, SEC24A, SLC5A8, TGM2, LYN, IRAK3, SLC30A7, VPS13C, MUC1, TRIM31, KCNE3, APOL6, ZC3H12A, TNFSF10, SLFN5, CCZ1B, LPAR5, DAPP1, HIPK2, BIRC3, PLEKHG7, SLC26A4, TMC5, RARRES1, PARP14, CEACAM6, C3, SKIL, RAI14, OAS2, SLC6A14
Column: 41392_2023_1511_MOESM2_ESM.xlsx-E6b_Regulatory_unit_top_genes-Unnamed_275
Caption: to various clusters using well-established sets of marker genes (Fig. 3c and Supplementary Data **1**)  Supplementary Data 1

Genes (47): TMEM238L, GALNT5, TM4SF1, RND3, PSCA, ALPL, DNAJB1, VEGFA, DYRK3, VSIG2, SMIM14, DUSP1, GADD45A, MUC5AC, CXCL8, DHRS9, FEM1C, MAFF, NR4A2, HK2, RAB11FIP1, LIPH, FOS, FAM120AOS, LMNA, SPDEF, CAPN8, KLF4, GDF15, MAP3K8, RASGEF1B, KLF2, ATF3, GPR153, GOLM1, KLF6, CLCF1, ABHD2, NEU1, CEACAM5, MAL2, THBD, RNF115, GPRC5A, JUN, UGCG, ISG20
Column: 41392_2023_1511_MOESM2_ESM.xlsx-E6b_Regulatory_unit_top_genes-Unnamed_276
Caption: to various clusters using well-established sets of marker genes (Fig. 3c and Supplementary Data **1**)  Supplementary Data 1

Genes (47): GNG11, CLEC14A, ACKR1, NPDC1, ALKAL1, RBP7, BPIFB2, PDIA5, AZGP1, FKBP1A, CLDN22, ACAT1, ARL2, PLK2, CST3, CD99, ESAM, PRDX4, ECI2, NKX3-1, GIMAP7, HOXB4, VKORC1, LMCD1, CD34, PLCD1, SLC38A5, JAM2, RCN1, ADGRG2, GLYATL2, HSPA12B, SELENOM, GIMAP5, RNASE1, MUC5B, CRIP2, CNN3, ATAD3C, RAMP2, FLT1, GRAMD1A, RABAC1, CLU, CD320, CREB3L4, PLA2G2A
Column: 41392_2023_1511_MOESM2_ESM.xlsx-E6b_Regulatory_unit_top_genes-Unnamed_277
Caption: to various clusters using well-established sets of marker genes (Fig. 3c and Supplementary Data **1**)  Supplementary Data 1

Genes (50): HOXB5, SEC11C, EXTL3, ELAVL4, KCNK3, RHBDL1, GRP, NEURL1, TCERG1L, NRXN1, RIMBP2, ESPL1, ZACN, CNTNAP2, UCHL1, VGF, ADCY1, CRMP1, SCG2, FIBCD1, SCG5, SCAMP5, BIK, KCNH6, VWA5B2, TUBB2B, NPTX1, CA8, APLP1, IGFBP5, TSTD3P, IGSF8, STK32A, IZUMO4, GAL3ST1, CELF4, EPB41, TMEM176A, NEB, SCGN, INSM1, CADPS, BEX2, HORMAD1, MYO1A, SNAP25, BEX1, PCSK1N, NR0B1, ASCL1
Column: 41392_2023_1511_MOESM2_ESM.xlsx-E6b_Regulatory_unit_top_genes-Unnamed_278
Caption: to various clusters using well-established sets of marker genes (Fig. 3c and Supplementary Data **1**)  Supplementary Data 1

Genes (40): C4orf50, SH3YL1, USP9Y, RGS1, GCLC, HLA-G, PABPN1L, ZNF843, PIK3R1, DDX39B, TMSB4Y, RMDN2, ZFY, ADH1A, GIMAP8, PSMB9, ABLIM3, TVP23B, ALDH3A2, SULF2, ABCC4, AKR1C2, DDX3Y, NLGN4Y, NTF3, RNF175, SORD, B2M, GSTT1, AVPR2, SELENOP, FGFBP2, RNF212, EIF1AY, XAGE5, UTY, REDIC1, GTF2H2, KDM5D, EIF4B
Column: 41392_2023_1511_MOESM2_ESM.xlsx-E6b_Regulatory_unit_top_genes-Unnamed_279
Caption: to various clusters using well-established sets of marker genes (Fig. 3c and Supplementary Data **1**)  Supplementary Data 1

Genes (51): SOD2, GPR137B, BATF3, HLA-DQB1, CTSD, HLA-DPA1, LILRB4, COTL1, PLAUR, ACP5, PHACTR1, SRGN, HLA-DRB1, AQP9, CD74, EMILIN2, HLA-DPB1, CD44, SH3BGRL3, CTSL, CAPG, ZEB2, TFRC, PSAP, DAB2, HLA-DQA1, SLC11A1, SDSL, LAPTM5, HLA-DRA, LHFPL2, GPNMB, EMP3, FTL, DSE, HAVCR2, MPP1, CD84, UPP1, CELF2, FNIP2, TYMP, ITGB2, GNA13, NR1H3, ANXA5, MAFB, CSF2RA, C5AR1, RAB20, CD53
Column: 41392_2023_1511_MOESM2_ESM.xlsx-E6b_Regulatory_unit_top_genes-Unnamed_280
Caption: to various clusters using well-established sets of marker genes (Fig. 3c and Supplementary Data **1**)  Supplementary Data 1

Genes (46): TRIM4, EXOC3L4, CHD9, N4BP2L2, SHISA9, ARID4B, EXOC5, COBLL1, LMO1, OPTN, ZNF626, PPP4R2, GCC2, MIER1, TPR, PTPRA, ODR4, OPA3, ATF7IP, CHD6, MNMIP1, ZNF429, ZFYVE9, GOLGB1, ROCK1, PHLPP2, GPATCH8, PKN2, RBM39, ATRX, NIPBL, RESF1, TMEM198, RBM6, USP8, TRIP11, LUC7L3, PRRC2C, NCR3LG1, SLC5A8, ANKRD12, AGAP6, FOXRED1, SAMD9, PRP4K, IWS1
Column: 41392_2023_1511_MOESM2_ESM.xlsx-E6b_Regulatory_unit_top_genes-Unnamed_281
Caption: to various clusters using well-established sets of marker genes (Fig. 3c and Supplementary Data **1**)  Supplementary Data 1

Genes (39): CLCA2, SLC26A4, RAD51B, RIMS1, C16orf89, ADRA2A, KLK10, TSPAN8, GALNT6, BMPR1B, FRMD4A, SLC4A4, ACKR3, NUDT17, CXCL6, CXCL1, SERPINB7, TENT5C, SLC39A10, ODF2L, RGS7BP, PARD3B, CAPRIN2, H2AC17, GPR85, OXT, TOM1L1, GMNN, NPNT, GRAMD2B, PTGFR, JAG2, TMEM45A, CFI, TGM2, MSX1, ZNF107, CYP51A1, PF4V1
Column: 41392_2023_1511_MOESM2_ESM.xlsx-E6b_Regulatory_unit_top_genes-Unnamed_282
Caption: to various clusters using well-established sets of marker genes (Fig. 3c and Supplementary Data **1**)  Supplementary Data 1

Genes (48): CFAP276, CFAP95, MAP6, CFAP90, BASP1, SPAG6, DUSP18, SPAG17, CDS1, BBOF1, SAXO2, SPATA33, RSPH1, CTXN1, CEP126, TMEM231, ERICH3, CFAP251, LRRC10B, CFAP46, DNAH7, ZNF440, DNAH12, NEK10, LRRC23, TMT1A, ZBBX, TP73, RFX3, CDHR3, STK36, CCDC78, CCDC170, RSPH3, CFAP65, DNAH5, DNAH3, TIPE1, FAM229B, TPPP3, CRIP1, AKNA, FOXJ1, C11orf16, DNAAF1, CCDC17, RFX2, SPAG8
Column: 41392_2023_1511_MOESM2_ESM.xlsx-E6b_Regulatory_unit_top_genes-Unnamed_283
Caption: to various clusters using well-established sets of marker genes (Fig. 3c and Supplementary Data **1**)  Supplementary Data 1

Genes (50): WARS1, GBP4, RIGI, PSMB9, UBE2L6, ZC3HAV1, SAMD9L, TRAPPC14, AQP7, GBP1, IFI44, EPSTI1, PARP14, IRF1, TNFSF10, IDO1, PLSCR1, ZBTB14, APOL2, TRIM22, IFIT3, IFI44L, IFI35, STAT1, PARP9, HLA-F, ZNF496, XAF1, HLA-A, IFI27, APOL1, LAP3, XRN1, CMPK2, PSMB8, GBP3, HLA-B, EIF2AK2, GBP2, PLAAT2, C8orf58, TAP1, OAS1, PENK, BATF2, B2M, APOL6, HLA-E, BTN3A1, DDX60
Column: 41392_2023_1511_MOESM2_ESM.xlsx-E6b_Regulatory_unit_top_genes-Unnamed_284
Caption: to various clusters using well-established sets of marker genes (Fig. 3c and Supplementary Data **1**)  Supplementary Data 1

Genes (47): IRX2, ZNF415, SLC35D4, CYB5A, MT1X, CHP2, DDIT4, CRYM, PTGFR, CLDN22, HCAR2, NTS, CA8, DEPP1, SLC25A5, RIMS1, BEND5, TENT5C, ADAM28, MT3, RHOV, MT1M, SULT2B1, ADORA2B, CYP2J2, CNN3, EPAS1, DPP4, MT1E, EPHX1, MT1F, FYB2, GMNN, NT5DC2, HEY1, EFHD1, HOXB2, HES4, MT1G, TMEM205, MGST1, SLC16A11, CAV1, WNK2, SUSD4, STXBP6, KLK11
Column: 41392_2023_1511_MOESM2_ESM.xlsx-E6b_Regulatory_unit_top_genes-Unnamed_285
Caption: to various clusters using well-established sets of marker genes (Fig. 3c and Supplementary Data **1**)  Supplementary Data 1

Genes (49): PHB1, TTYH1, LRRC26, GMPR, FGF12, DMBT1, RNASE1, S100A1, XBP1, STATH, CLU, LPO, PLCB1, PEBP1, CD59, NDRG2, CGNL1, PHGDH, SEC11C, FOXC1, PHLDA1, CLDN10, GATM, ODAM, FDCSP, ELF5, BARX2, MCFD2, LTF, ZG16B, AZGP1, PIP, GJC3, ANO1, PALMD, KCNN4, MIA, SSR4, CA2, SOX9, RBP1, CCL28, PPP1R1B, CBR3, TCN1, SLC39A8, NOXO1, GMDS, NME4
Column: 41392_2023_1511_MOESM2_ESM.xlsx-E6b_Regulatory_unit_top_genes-Unnamed_286
Caption: to various clusters using well-established sets of marker genes (Fig. 3c and Supplementary Data **1**)  Supplementary Data 1

Genes (51): ATXN10, HNRNPA2B1, HNRNPA3, ANXA2, RCN2, HNRNPU, EIF4E, HDAC2, HNRNPK, UBE2E1, HACD3, HNRNPF, MORF4L1, HSD17B12, UFL1, ANXA7, NOL11, SDHA, PLRG1, DDX5, HNRNPM, INTS11, YWHAE, NFE2L2, HNRNPC, PAIP1, HNRNPH2, NARS1, EWSR1, DLD, KHDRBS1, ATP6AP2, MATR3, PSMC6, YTHDF2, CCDC47, XRCC6, SF3B1, TMBIM6, CCT6A, XRCC5, DNAJA2, HBS1L, CPSF6, VAPA, FOXE1, TM9SF2, PSMD2, YWHAQ, DDX1, HSPA9
Column: 41392_2023_1511_MOESM2_ESM.xlsx-E6b_Regulatory_unit_top_genes-Unnamed_287
Caption: to various clusters using well-established sets of marker genes (Fig. 3c and Supplementary Data **1**)  Supplementary Data 1

Genes (46): ZNF90, CSRP2, FABP5, CLCA4, LGALS7B, NAP1L5, LYLDT1, PHF21A, SOX7, PLEK2, SERPINB5, NOTCH1, PLAT, FRMD6, SERTAD4, SFN, AQP3, TNFRSF18, SLC24A1, BMP7, PKP1, TMPRSS11D, SERPINB4, DSC3, TRIM29, CLMB, HSPB1, LRRC2, SLC9A5, ATP1B3, CALML3, ITGA6, SOX15, INKA1, NECTIN1, DSP, FGFR3, AKR1C3, RBP1, JAG1, OSGEPL1, KRT5, TMEM40, RAET1G, FAT2, CLEC2B
Column: 41392_2023_1511_MOESM2_ESM.xlsx-E6b_Regulatory_unit_top_genes-Unnamed_288
Caption: to various clusters using well-established sets of marker genes (Fig. 3c and Supplementary Data **1**)  Supplementary Data 1

Genes (49): TMEM47, SACS, SCN2B, BCL2, TNFRSF11B, ACTG2, ITGBL1, ITGA8, PHLDB2, HMCN1, GJA1, VGLL3, MSRB3, CNN1, SVEP1, OGN, RDH11, TNFRSF12A, CCN2, AKAP12, ARID5B, CPT1C, CCN1, ALDH1B1, BAG2, CORIN, SPEG, CALD1, ACTA2, GEM, POPDC2, MYH10, PRUNE2, NEDD9, RPTOR, WNT5A, ELN, FILIP1L, CRYAB, DUXA, PRDM6, ADAMTS1, ALKAL1, ENTPD1, SORBS1, FSTL1, ARSJ, CTHRC1, DNAJB4
Column: 41392_2023_1511_MOESM2_ESM.xlsx-E6b_Regulatory_unit_top_genes-Unnamed_289
Caption: to various clusters using well-established sets of marker genes (Fig. 3c and Supplementary Data **1**)  Supplementary Data 1

Genes (49): SLC11A2, FNBP1L, IQSEC1, DTX4, TANC2, FAM120A, TCF7L2, TTC3, CNDP2, RGL3, RUNX1, ENPP4, C6orf62, IRAK3, NCOA7, LYN, VPS13C, SEL1L, DCP2, SLC5A8, TPO, MGAT5, MEGF9, SLC26A4, KSR1, ZMPSTE24, GTF2E1, ETNK1, MUC13, SAMHD1, TMEM245, SLC43A2, SAMD9L, CEACAM6, PPP1R12B, TMEM61, TGM2, ZNF146, LPIN1, NRIP1, TGOLN2, HIPK2, MBP, USP33, SORT1, CD164, CRIM1, SCNN1B, SEMA3C
Column: 41392_2023_1511_MOESM2_ESM.xlsx-E6b_Regulatory_unit_top_genes-Unnamed_290
Caption: to various clusters using well-established sets of marker genes (Fig. 3c and Supplementary Data **1**)  Supplementary Data 1

Genes (50): ANKH, BCAM, KCNJ2, WNT10A, NAALADL1, FLRT3, LAMB3, THSD4, NTF3, ANOS1, TNC, WNT4, SNCA, RGMA, SLC1A5, LTBP4, SMC2, NTF4, KRT5, NPPC, DST, GPR155, CDH13, CH25H, TP63, DDB2, CYB561D2, SPRY1, POSTN, SNAI2, DLK2, PRNP, MAP3K15, FRMD3, NUDT11, PDPN, EFEMP1, TPRG1, HSPA2, AJUBA, TSLP, SNUPN, SPRY2, CYP2W1, JAG2, BOC, ALDH3A2, KRT15, EVPLL, QSOX2
Column: 41392_2023_1511_MOESM2_ESM.xlsx-E6b_Regulatory_unit_top_genes-Unnamed_291
Caption: to various clusters using well-established sets of marker genes (Fig. 3c and Supplementary Data **1**)  Supplementary Data 1

Genes (47): MUC1, PPM1K, ZFP36, LSM11, SLC25A45, CEACAM5, ARHGAP30, ARHGDIB, MESP1, STK17B, HK2, LYNX1, TMEM160, ST3GAL4, CEACAM6, ZNF808, LITAF, MACC1, ASAH1, CREB3L2, FBXL22, TMSB4X, GPRC5A, LPIN2, GAN, TMEM139, SWT1, GPX1, SLC35E2B, DUOX2, VSIR, DUSP10, MUC4, BIN2, DCLRE1C, ARRB2, GDF15, CXCL16, DENND4B, LYPD2, CEBPB, ADGRF1, LIPH, HCLS1, VGLL1, PGD, MGAT4A
Column: 41392_2023_1511_MOESM2_ESM.xlsx-E6b_Regulatory_unit_top_genes-Unnamed_292
Caption: to various clusters using well-established sets of marker genes (Fig. 3c and Supplementary Data **1**)  Supplementary Data 1

Genes (49): UGDH, CCT2, CHMP5, MEAF6, PRDX3, TCP1, HNRNPF, C16orf54, PTGES3, REM1, HACD3, MCM7, DHRS7B, ANXA2, MORF4L2, PCNA, CCT7, DPM1, HNRNPK, ACTL6A, RCN2, CCT3, MORF4L1, EBNA1BP2, PSMD2, HDAC2, HNRNPA2B1, NOP56, CCT6A, RANBP1, C5orf15, DNAJB6, SLC7A4, ATP5F1B, PANK2, CHIC2, CCT5, HSPA8, PSMB5, SART3, EWSR1, COMMD8, CYTH2, WIPF3, DNAJA1, VDAC3, HSPD1, SNX14, LMF1
Column: 41392_2023_1511_MOESM2_ESM.xlsx-E6b_Regulatory_unit_top_genes-Unnamed_293
Caption: to various clusters using well-established sets of marker genes (Fig. 3c and Supplementary Data **1**)  Supplementary Data 1

Paper: PMC10256976 (part 6 of 42)
